Paper: PMC4915770
Gene lists read by software from the paper's tables and supplementary files (Rummagene). Names were converted to human gene symbols, whatever the organism studied; row order is not kept.

Column: jresv96n6p669_a1b.nxml--Sample_No
Caption: distance measurements. The results of the CDF measurements on SRM 1960 are given in **Table 1**  Results from center distance findingUnderC1C2C3C4C5C6
Genes (5): C2, C3, C4A, C5, C6
